Paper: PMC7386203 (part 2 of 4)
Gene lists read by software from the paper's tables and supplementary files (Rummagene). Names were converted to human gene symbols, whatever the organism studied; row order is not kept.

Column: 13059_2020_2089_MOESM3_ESM.xlsx-11_Platelet_count-symbol
Genes (830): AAMDC ABCA10 ABCC8 ABHD12 ABI3 ACAD10 ACAT1 ACCS ACER2 ACKR5 ACP1 ACP2 ACRV1 ACSL5 ACTN4 ACTRT2 ADAM15 ADAMTS7 ADGRL4 ADH4 ADO AGBL2 AGFG2 AHR AIF1 AK1 AK9 AKAP10 AKIP1 AKR1C4 ALDH18A1 ALDH8A1 ALG3 AMZ1 ANAPC5 ANGPTL8 ANKDD1B ANKMY1 ANKRD16 ANKRD31 ANLN AP3D1 APH1B APOA5 APOBR APOC3 APOC4 APOE APOH APPL1 AQP11 ARFGAP2 ARFGAP3 ARG2 ARHGAP12 ARHGAP9 ARHGEF10 ARHGEF17 ARHGEF3 ARK2N ARSI ARVCF ASB15 ASB16 ASCC2 ATAT1 ATG16L1 ATOSB ATP11A ATP13A1 ATP2A3 ATP7A ATRAID AXL BAALC BAK1 BARHL1 BFSP1 BIN2 BLTP2 BLTP3A BMP6 BNIPL BRAT1 BRD1 BRD4 BTG2 BTNL2 C12orf56 C17orf107 C19orf33 C1QTNF4 C1RL C6orf15 C6orf47 CABLES1 CALCRL CAMTA2 CAPG CAPN12 CAPZA2 CARMIL1 CATSPER2 CATSPERG CATSPERZ CBFA2T3 CBL CBX8 CCDC157 CCDC17 CCDC18 CCDC180 CCDC32 CCDC66 CCDC78 CCDC88B CCDC9 CCDC92 CCHCR1 CCM2 CCNT1 CD14 CD19 CD226 CD300LF CD52 CDAN1 CDC25A CDK3 CDKN2A CEBPA CEBPZ CELA1 CEP120 CEP70 CERS5 CFAP184 CFAP251 CFAP92 CHCHD6 CHEK2 CHID1 CHRNB1 CHRNB4 CHST13 CIMAP1A CINP CITED1 CLCN2 CLEC12B CLIC1 CLPTM1L COMMD6 COMT COQ6 COX4I2 CPA4 CPS1 CPT1A CRACR2B CREB3L4 CRLF3 CRTC2 CRYBA4 CSF2 CTDNEP1 CTSS CTU2 CUL9 CUTA CUX2 CYC1 CYP2C9 CYP3A7 DBH DCAF8 DDHD1 DDN DEFB108B DENND2B DENND2C DENND4B DENND6B DHX40 DLEU7 DLK2 DMRTA1 DNAAF3 DNAJA3 DNAJC30 DNASE1L3 DOC2A DOK2 DPAGT1 DRC12 DSCC1 DSE DSTYK DUSP29 E2F1 E2F7 ECE2 ECH1 ECM1 ECM2 ECT2L EDEM3 EFCAB5 EFNA1 EGF EGFL8 EHD4 EHMT2 EIF2B5 EIF3B EIF4G1 ELF1 EMILIN3 EPB41L5 EPO ERAP1 ERBB2 ERCC2 ERI2 ERP29 ERP44 ESYT3 EVPLL EXO1 EXOC3L4 FABP6 FAM110B FAM111A FAM120AOS FAM171A2 FAM184B FAM186A FAM221B FANCE FAR2 FBXL19 FBXO24 FBXO34 FBXW10 FBXW9 FCHO2 FEZ1 FGF21 FGFR4 FKBP2 FLACC1 FLT3 FLVCR1 FMO4 FNBP4 FOXD4 FOXE3 FUT2 FUT8 GAA GABPB1 GAGE12J GALNT16 GARIN3 GCSAML GGN GINS1 GIP GIPC2 GJA3 GLI1 GMPPB GNA13 GNL3 GOLGA2 GOSR2 GP1BA GP6 GP9 GPANK1 GPAT3 GPC1 GPR20 GPR35 GPSM3 GRM3 GRWD1 GSDMB GSTA2 GSTM1 GSTO1 GSTP1 GUCY2D GYPB GYS2 H1-2 HAAO HAUS6 HAUS8 HAVCR2 HCAR3 HDAC5 HDGF HEATR1 HELZ2 HEXD HFE HGFAC HIGD1B HLA-A HLA-B HLA-DOB HLA-DPA1 HLA-DPB1 HLA-DQA2 HLA-F HMGN1 HMGXB4 HNRNPA2B1 HORMAD1 HOXB1 HOXB3 HROB HSD17B11 HSD17B13 HSPA1L HTR3D HTR3E HYPK IFITM2 IFNG IFT81 IL17RD IL3 IL6R INHBC INMT IP6K3 IQCK IQGAP2 IQUB IRAG1 IRS2 IRS4 IRX1 ITGA2B ITGA9 ITGAL ITGB6 ITPR3 IZUMO1 JAK2 JCAD JMJD1C KANSL1 KCNK6 KIAA1755 KIF16B KLF1 KLHL27 KPNA2 KRT13 KYNU LACTB LAPTM5 LBX2 LCMT2 LCN15 LCNL1 LDLRAP1 LEMD2 LEPR LGALS3 LGALS8 LOXL3 LRCH4 LRFN5 LRIT3 LRRC37A LRRC37A2 LRRC3C LRRC41 LRRC61 LRRC71 LRRN2 LST1 LTA LTB LTBP3 LUZP1 LY6G6F LY75 LYG1 LYL1 MAD1L1 MAF1 MAML1 MAN1C1 MAN2A2 MAN2B1 MAP1A MAP1B MAP3K6 MAPK15 MAPKAPK5 MARCHF7 MAST2 MCAM MCCD1 MCM3AP MDC1 MDH2 MEGF9 MEIOSIN METTL13 MFSD6 MGAT4B MICALL1 MIEF2 MIIP MINK1 MLC1 MLLT3 MLN MLXIPL MN1 MOG MOGS MOV10L1 MPIG6B MPL MPO MPP3 MRPL10 MRPL53 MRPS31 MS4A14 MSH5 MT1B MTCH2 MTHFR MTMR11 MTREX MTX1 MUC21 MUC22 MUS81 MUTYH MYBPC3 MYO18A MYO1G MYOC NACA NACAD NANS NBEAL2 NCAN NCAPG NDUFS6 NEK10 NEK7 NF1 NFE2L3 NHERF2 NHERF4 NIF3L1 NIN NINL NKPD1 NLRP6 NLRX1 NMB NOB1 NOP14 NOSTRIN NPAT NPC1 NPEPPS NPIPB7 NR0B2 NR5A2 NREP NSL1 NUDCD1 NUP160 NUP210L OAS1 OAS3 OBP2B OMG OR10C1 OR10Q1 OR11A1 OR11H4 OR12D3 OR13H1 OR13J1 OR14K1 OR2AE1 OR2AJ1 OR2B11 OR2G3 OR2H2 OR2L3 OR52E6 OR5B12 OR5B3 OTP PACSIN1 PAPPA PARL PARP1 PARP10 PATE3 PCDH18 PCDHA6 PCK2 PCSK7 PDE5A PDE8A PDLIM4 PERP PFKM PHF1 PHIP PIF1 PIGC PIGQ PIK3R3 PILRB PITX3 PJA1 PKNOX2 PLA2G12A PLCL1 PLEC PLPP6 PLXNB2 POC5 POGLUT3 POLG POLR1G PPARG PPIC PPM1J PPP1R18 PPP1R37 PPT2 PPTC7 PRCC PRDM16 PRDM6 PRELID3B PRMT2IP PROSER2 PRPF18 PRR14 PRR5L PRRC2A PRRG2 PSG4 PSMB7 PSMB8 PSMD13 PSMD9 PSORS1C2 PSTPIP2 PTAFR PUS3 PVR PVRIG PWWP2A PXK PXMP4 PXT1 RAB39A RAB3IL1 RASGRP4 RASIP1 RASSF1 RBM47 RBP5 REM1 REST RFX5 RGL2 RGPD1 RHD RHOF RHOT2 RIC8A RICTOR RINL RIPOR2 RMI1 RNF103 RNF181 RNF215 RNF41 RPA2 RPL28 RPS6KL1 RREB1 RSF1 RTEL1 RTL1 RTL5 RUNX1 S100Z S1PR2 S1PR4 SAMD9 SAMD9L SAMM50 SAPCD1 SAPCD2 SART1 SBNO1 SBSN SCAF11 SCGB1C1 SCN11A SEC14L3 SEMA4A SEMA4D SEPTIN10 SEPTIN4 SERPINA1 SERPING1 SETBP1 SETD1B SEZ6 SFTA2 SGSM2 SH2B3 SH2D2A SIPA1 SIRT3 SKI SKIC2 SLC10A6 SLC15A2 SLC17A2 SLC22A4 SLC25A42 SLC27A5 SLC2A4RG SLC35B1 SLC35G2 SLC35G5 SLC38A2 SLC39A11 SLC39A13 SLC39A7 SLC44A2 SLC44A4 SLC45A1 SLC4A1AP SLC4A7 SLC5A6 SLC7A9 SLCO1B1 SLCO1B3 SLFN13 SLFN14 SMG6 SMIM29 SMPD2 SMU1 SOD1 SPATA31G1 SPATA31H1 SPATA32 SPDEF SPEM2 SPIC SPMIP7 SPPL2C SPTB SRSF11 SSH2 ST13 ST7L STAB2 STAG3 STARD3 STH STING1 STK36 STK4 STN1 STRC STRN3 STXBP5 SUCLG2 SUGP1 SULT1A2 SUN2 SURF2 SURF6 SV2C SWAP70 SWT1 SYTL1 SYVN1 TAF5 TAP1 TAP2 TBC1D10A TBC1D13 TBC1D26 TBK1 TCEAL5 TCF19 TCF7 TCTN1 TDRD7 TENT5C TESK2 TET2 TEX35 TFAP4 TFRC THADA THEMIS2 THOC5 THRAP3 TICAM1 TIMD4 TLN1 TLR6 TMBIM1 TMC4 TMC6 TMED5 TMEM120B TMEM126B TMEM171 TMEM184A TMEM185B TMEM204 TMEM253 TMEM81 TMPRSS12 TMPRSS6 TNFAIP2 TNFRSF13B TNFSF13 TNP2 TNS1 TNXB TOE1 TOP2A TP53 TP53RK TPM2 TRAF3 TRAK2 TRANK1 TRDMT1 TRIB1 TRIM15 TRIM27 TRIM31 TRIM32 TRIM40 TRIM47 TRIM58 TRMO TRMT10C TRMT13 TRPT1 TSBP1 TSPAN8 TSPOAP1 TTC31 TTLL4 TUBB1 TUBD1 TXNDC16 TYK2 UAP1L1 UBE2D3 UBXN11 ULK3 UQCRC1 USP17L2 USP44 VARS1 VARS2 VASN VSTM4 WDR20 WDR24 WDR46 WDR97 WFDC3 WNT9B XRCC2 YARS2 YEATS2 ZAR1 ZBED4 ZBTB12 ZBTB22 ZC3HC1 ZDHHC5 ZFP36L2 ZFYVE19 ZMIZ2 ZNF106 ZNF124 ZNF132 ZNF14 ZNF142 ZNF184 ZNF3 ZNF382 ZNF480 ZNF584 ZNF592 ZNF652 ZNF76 ZNF789 ZNF79 ZNF831 ZPBP2 ZSCAN2 ZYG11A ZZEF1

Column: 13059_2020_2089_MOESM3_ESM.xlsx-12_Monocyte_count-symbol
Genes (379): AAAS ACAD9 ACKR1 ACKR2 ACSM6 ACVR1 ADO AGER AIF1 AIRIM AK1 AK2 AKAP13 ALDH4A1 ALS2CL ANGPTL7 APOA2 APOA5 APOBEC3G APOBEC3H ARG2 ARHGAP30 ARHGEF15 ARRDC2 ARVCF ATXN2 BAG6 BAIAP2L1 BBS5 BCL2A1 BDKRB2 BOLA1 BRAT1 BTBD8 BTN2A1 BTNL2 C10orf95 C4A CAMSAP1 CCDC13 CCDC18 CCDC69 CCDC85C CCDC9 CCHCR1 CCL11 CCND3 CCR2 CCT3 CD180 CD300LF CD52 CDH24 CDKN2A CENPE CEP41 CEP57L1 CEP85 CERKL CFAP184 CFAP92 CHEK2 CHST13 CLCN7 CLEC4M CNPPD1 CNPY2 COA5 COG5 CPA1 CRHR2 CRX CSF1R CSTF2T CTNNA2 CTSS CX3CR1 DCAF12 DEF6 DEFB124 DHX16 DIAPH1 DNAI4 DNAJC19 DPM2 DRC3 DSTYK DZANK1 ECM1 EGFL8 EHD4 EHMT2 EIF4B EVI5 F2 FAF1 FAM117A FAR1 FBXL19 FBXL6 FGF11 FLT3 FRAT2 FYCO1 GAB4 GAL3ST4 GALNT4 GASK1A GBP6 GGT5 GIMAP1 GLIPR1 GOLM1 GP6 GPANK1 GPD1L GPD2 GPR21 GPR35 GPR45 GPSM3 GRIN3B GSDMA GYPC H1-8 H2AX H2BC13 HDLBP HERC1 HFE HLA-DPB1 HMX3 HORMAD1 HSD17B1 HSPA1L HSPA9 IAH1 ICAM1 IFITM2 IFNA16 IL17RA IL1B IL27 IL3 IL6R IMP3 INHBC IP6K3 IRF8 ITGA4 ITPR3 ITPRIPL1 KARS1 KCNK13 KCNT1 KCNV1 KLHL5 KLRC3 KLRC4 KRTAP5-1 LATS1 LCT LEPR LST1 LTO1 LY6G5B LY6G5C LY6G6D LYG2 LYPD5 LYZ M6PR MARCHF5 MAST2 MCCD1 MCRS1 METRNL MINDY1 MLH3 MMAB MOB3C MOG MOS MRPL37 MRPS31 MS4A14 MS4A6A MS4A6E MST1R MTERF2 MTMR11 MTMR4 MUC21 MUC22 MYBPC3 MYO1E NAA35 NCR3 NDUFS1 NEK9 NFRKB NID1 NKAPL NKD2 NLRC5 NLRP12 NXNL1 OBP2B OBSL1 OR10AD1 OR10Z1 OR11H12 OR12D3 OR14J1 OR2B2 OR2H2 OR2K2 OR4F21 OR6Y1 ORC4 OSGEP OTUD3 P2RY2 PACSIN1 PCGF3 PGBD1 PHC1 PHETA1 PIK3AP1 PILRB PIP5K1A PLAG1 PLS1 POLR1H POM121L2 POMGNT1 PPP1R13L PPP1R18 PPP1R3B PPT2 PRIM1 PRPF39 PRR14 PRR23A PRSS16 PSORS1C1 PSORS1C2 PSPH PTAFR PTGR1 PUS10 RAP1GAP2 RBFOX3 RBM47 RCBTB1 RFX5 RGS22 RIPOR3 RLIM RNF169 RNF170 RPL22 RPP21 RPS3 RPTOR RRAS2 RRP12 S1PR2 S1PR3 S1PR4 SAE1 SCIMP SCN3A SDCBP SEC22C SELENBP1 SEMA4A SERPINH1 SFRP5 SFTA2 SH2B3 SHOC1 SIGLEC9 SKIC2 SLC13A4 SLC22A1 SLC22A4 SLC24A1 SLC25A5 SLC35G2 SLC38A12 SLC38A9 SLC44A4 SLIRP SLTM SMG6 SMIM15 SNAP47 SNX1 SPATA31F1 SPPL2C SPRR4 SRP14 ST8SIA4 STAB2 STMN1 STX17 SYMPK TACC3 TAF5 TCF15 TCF19 TCP11 TDRD10 TEX14 TEX35 TFEC THRB TLR5 TMBIM1 TMED5 TMED6 TMEM150A TMEM222 TMEM81 TMEM97 TMUB1 TNFRSF13B TNNI3K TNXB TRH TRIM10 TRIM15 TRIM31 TRIM40 TSPO TSPOAP1 TTC1 TTLL12 TUBD1 TUBG2 TULP2 TUT4 TVP23B UBAP2 UBE3B ULK3 UMAD1 VARS1 VARS2 VPS9D1 WDFY3 WDR91 XIRP1 XXYLT1 YDJC ZBTB22 ZBTB42 ZC3H10 ZFAT ZKSCAN3 ZKSCAN4 ZMIZ2 ZNF276 ZNF322 ZNF367 ZNF404 ZNF408 ZNF45 ZNF483 ZNF490 ZNF497 ZNF526 ZNF683 ZSCAN12 ZSCAN31 ZSCAN5A ZSWIM4 ZYG11A

Column: 13059_2020_2089_MOESM3_ESM.xlsx-13_Red_blood_cell_count-symbol
Genes (611): AARD ABCA2 ACADS ACAT1 ACD ACHE ACOT2 ACOT6 ACOXL ACSF3 ADAMTS13 AGMAT AGRP AIF1 AK1 AKAP9 ALDH1A3 ANK1 ANKIB1 ANKRD52 AOC1 AP3D1 AP4M1 ARHGAP27 ARHGEF12 ARHGEF15 ARHGEF16 ARHGEF3 ARID4A ARIH2 ARK2N ARL16 ARPC1B ARSA ASB8 ASPSCR1 ATF7IP2 ATP11A ATP23 ATP5PO ATP7A ATP8B1 ATPAF1 ATR ATXN3 AZU1 BAG6 BCL2L13 BDNF BHLHE41 BMI1 BMP2K BRD8 BSN BST1 BTN2A1 BTNL2 BYSL C10orf95 C11orf16 C11orf52 C16orf54 C4orf36 C6orf15 C8orf74 CALHM1 CASP9 CATSPER2 CBFA2T3 CC2D2B CCDC137 CCDC17 CCDC18 CCDC32 CCDC66 CCDC83 CCDC92 CCND3 CD19 CD2BP2 CD68 CDA CDCA7 CDH15 CEBPA CELA2B CENPT CEP104 CEP295 CEP57L1 CFB CHAF1A CHD4 CHMP4A CHRFAM7A CHUK CIMAP1A CLCNKA CLCNKB CLIC1 CNNM2 CNR2 CNTN2 CNTROB COL2A1 COPS6 COQ10A CPS1 CPT1A CPT1B CRLF1 CSHL1 CTLA4 CTRL CYP2C18 CYSRT1 DALRD3 DBH DDX28 DDX42 DGAT2 DHDDS DLAT DNAAF8 DNAH10 DNMBP DOC2A DPAGT1 DPEP1 DPEP2 DPP3 DSCC1 DUS1L DYNC2H1 DZIP1 E2F2 EDC4 EFNA1 EFNA3 EGFL8 EHBP1L1 EIF2B5 ELF1 ENOSF1 EPB41L5 EPO EPRS1 ERBB2 ERI2 ESPL1 EVPLL EXD2 FAAP100 FAM114A1 FAM228A FAM47E FBP1 FBXL19 FBXO24 FBXO7 FBXW9 FCGR3A FCGRT FGFR4 FLACC1 FOXA1 FOXD2 FOXD4L1 FOXL2NB FREM3 FRMPD2 FTSJ3 FUCA1 FUS G0S2 GADD45GIP1 GCAT GCSAML GIN1 GLS2 GMPR GNL3 GOSR2 GPANK1 GPR101 GPX5 GRAMD2A GYPB GYPC H1-1 H1-2 H1-6 H1-7 H2BC13 HACD3 HEBP1 HFE HLA-B HLA-DPA1 HLA-DPB1 HLA-DQA2 HLA-DRB1 HLA-G HNF4A HOOK2 HOXB1 HOXB3 HOXC11 HOXD4 HRAS HS3ST1 HSD3B7 HSPA1L HSPA6 HVCN1 HYPK IDI2 IER3 IFITM2 IKZF3 IL12B IL20RB IL27 INAFM1 INCA1 INHBC INPP5A INS-IGF2 IQGAP2 IQSEC1 IRAG1 IRF3 ITGA1 ITGAX ITGB3 ITIH1 ITIH3 ITIH4 ITPKC JAK2 JUND KANSL1 KCNJ9 KCTD19 KIF20B KIF4B KIFBP KIT KLC4 KLF1 KLHDC7B KLHDC8B KLHL27 KLK1 KLRC4 KXD1 L3MBTL3 LAMC1 LGALS3 LHCGR LIPJ LIPT2 LLGL1 LMF2 LMOD1 LPAR6 LRCH4 LRFN4 LRRC34 LRRC36 LRRC37A LRRC37A2 LRRC4B LRRC8B LRRD1 LST1 LY6G5C LY6G6D LY75 MAMLD1 MAN2B1 MAP4 MAP7D2 MAPK8IP1 MAPT MARCHF8 MAST2 MATN3 MCM4 MDC1 MDP1 MFSD2B MIEF2 MIOX MISP3 MITF MIXL1 MLLT3 MLXIP MMP11 MMP9 MOG MPDU1 MPL MRPL28 MRPS31 MRTFA MTERF1 MTNAP1 MTX1 MUC12 MUC17 MUC22 MYO15A NAA25 NCAN NCAPH2 NCOA7 NCR3 NCR3LG1 NDOR1 NDUFS2 NDUFS7 NDUFV3 NEIL2 NEK4 NFATC3 NHERF2 NLRP6 NLRX1 NPAT NPIPB8 NREP NRIP1 NRN1L NSUN4 NTAN1 NUP133 OBP2B ODF4 OPRD1 OR10AD1 OR10Z1 OR12D3 OR2AE1 OR2B2 OR2G2 OR2G3 OR6Y1 OR9Q1 OSBPL2 OSBPL7 OSMR OSR1 PACS1 PARD6A PARP10 PBX1 PCDHB15 PCGF6 PCMT1 PCOLCE PEAK1 PEAR1 PEPD PFAS PFDN6 PFKM PGGT1B PHETA1 PHF2 PHLDA3 PIK3R3 PJA1 PKLR PLA2G12A PLCB3 PLCG1 PLCL1 PLEC PLEKHA4 PLEKHA6 PLEKHG4 PLEKHM2 PML POFUT1 POGLUT3 POLA2 POM121L2 PPARG PPP1R15A PPP1R18 PPT2 PREB PRIM1 PRR35 PRR5L PRRG2 PRSS16 PRSS53 PRSS54 PSMB9 PSORS1C2 PTCD1 PTH2 PTPA PUM2 PVRIG PXK PYGB R3HDM1 RAB3IL1 RCN3 RDH11 REV3L REXO4 RFWD3 RFX8 RGS11 RGS3 RICTOR RIGI RIPK3 RIPOR1 RIPOR3 RLIG1 RNASE3 RORC RPA1 RPP21 RPS6KB2 RSPH1 S100Z SAG SAMD8 SART1 SCAF11 SCO2 SDAD1 SESN1 SEZ6 SFTA2 SGSM2 SH2B1 SH2B3 SHKBP1 SHLD2 SIX5 SKAP1 SKIC2 SLC10A6 SLC15A2 SLC17A3 SLC22A16 SLC24A1 SLC25A15 SLC25A32 SLC34A1 SLC34A3 SLC38A5 SLC39A8 SLC44A4 SLC4A1 SLC4A2 SLC6A19 SLC7A10 SLC7A9 SLC9C2 SMIM29 SMPD3 SNTA1 SNX21 SOX11 SP140L SPECC1 SPEN SPG7 SPINK8 SPIRE2 SPPL2C SPRTN SPTB SPTBN5 SPTY2D1 SSH2 SSR1 SSTR1 STAB1 STAG3 STARD3 STAT2 STH STK36 STKLD1 STN1 STRC SUCLG2 SULT1A1 SULT1A2 SURF2 SURF6 SUSD1 SYNE2 TAF2 TAGLN3 TAP2 TBC1D10B TBC1D4 TBCD TCF19 TENT5C TENT5D TERB1 TF TFDP2 TFRC THEMIS TIE1 TIGD2 TIPIN TLR1 TLR10 TLR6 TM6SF2 TMC6 TMED5 TMED6 TMEM116 TMEM184A TMEM223 TMEM243 TMEM43 TMPRSS6 TNFRSF10B TNFRSF13B TNXB TPD52L3 TRAF3IP2 TRAFD1 TRIM15 TRIM38 TRIM4 TRIM46 TRIM58 TRIP6 TRPM7 TSPAN32 TSPO TTBK1 TTC13 TTLL4 TUBD1 TUBGCP6 TVP23B TYMP TYSND1 UBD UBXN6 UFSP1 UGT8 ULK3 ULK4 UQCRC1 URB2 UVRAG VARS2 VWC2 WASHC2C WBP1L WDCP WDHD1 WDPCP WDR72 WDR83OS WDR91 WEE2 WNT6 WNT9B XBP1 XPC YWHAE ZBBX ZBED11 ZC3H11D ZC3HAV1 ZC3HC1 ZDHHC13 ZDHHC24 ZFHX3 ZFP36L2 ZMIZ2 ZNF106 ZNF12 ZNF142 ZNF184 ZNF22 ZNF3 ZNF311 ZNF322 ZNF429 ZNF48 ZNF589 ZNF607 ZNF641 ZNF646 ZNF654 ZNF668 ZNF844 ZSCAN12 ZSWIM3 ZYG11A

Column: 13059_2020_2089_MOESM3_ESM.xlsx-14_White_blood_cell-symbol
Genes (510): ABCA10 ABHD16A ABHD17C ACAT1 ACKR1 ACKR2 ACSF2 ADORA2B ADRB2 AGER AIF1 AKAP10 ALS2CL AMPD1 AMZ1 ANAPC4 ANGPTL8 ANKRD61 ANTXR2 ANXA6 AP4E1 APOBEC3G APOBEC3H APOL3 ARHGEF12 ARHGEF15 ARID1B ARK2N ARL11 ARMCX1 ARVCF ATAT1 ATG4B ATP7A ATXN2 BAG6 BARHL1 BCL2L14 BHMT2 BRAF BTG4 BTN2A1 BTN2A2 BTN3A1 BTN3A2 BTNL2 C1orf52 C21orf58 C22orf42 C3orf62 C4A C6orf47 CALB1 CAPS2 CARD9 CBFA2T3 CCDC13 CCDC186 CCDC9 CCDC92 CCHCR1 CCM2 CCNI2 CCR7 CCT3 CD300LF CD300LG CD7 CDHR4 CEP295 CERKL CERS5 CFAP184 CHEK2 CHSY1 CLEC2D CLIC1 COA5 COASY COL19A1 COL21A1 COMT CORO2B CPS1 CRIPTO CRLS1 CSF3 CSF3R CX3CR1 CXCL2 CXCL6 CXCR2 DCLRE1B DDN DDR1 DEF6 DEFB124 DEMA1 DENND1A DENND5B DGKB DHX40 DNAI4 DNAJC13 DNASE1 DOK2 DRC3 DSTYK DXO E2F2 ECM1 EEF1AKMT2 EGFL8 EHD4 EHMT2 ELP3 EMILIN3 ENO3 ENPP6 ENTR1 EPB41L4A ERAP2 ERBB2 ERVW-1 ESRRA EXOC3L1 EZH2 FAM186A FAM221B FAM228A FANCE FASN FBXL19 FBXO34 FBXO38 FBXO47 FCGR2A FCGR3A FEM1A FGF13 FGFRL1 FKBPL FLT3 FOLH1 FOXM1 FRAT2 FUT7 GAS1 GGT5 GINS1 GJB7 GMPS GNG4 GOLGA5 GOLIM4 GOLM1 GP1BA GPAM GPANK1 GPATCH3 GPM6B GPR157 GPR20 GPRC6A GPSM3 GRIN3B GRINA GSDMA GSDMB H2BC13 HACD3 HAL HAUS6 HERC4 HES7 HFE HLA-B HLA-C HLA-DPA1 HLA-DPB1 HLA-DQA2 HLA-DRB1 HLA-DRB5 HNF4A HNF4G HPX HSD17B1 HSD17B13 HSPA1L HSPA6 IBTK ICAM1 ICAM3 ICAM5 ID1 ID3 IER3 IFITM2 IFNG IL17RA IL2 IL3 IL38 INHBC INPP1 IRAK1BP1 ITGAM ITM2B JAG2 JMJD1C KASH5 KCNK4 KIAA1614 KIF9 KLHDC9 KMT2A KYNU L3MBTL3 LAD1 LAPTM5 LAS1L LCNL1 LEPR LIN28B LPIN3 LRBA LRRC25 LRRC7 LSS LST1 LTA LUZP1 LY6G5B LY6G5C LY6G6D LY6G6F LY75 LY9 LYZL4 MAF1 MARCHF7 MARVELD2 MAST2 MCCD1 MCM3AP MCOLN2 MDC1 MEGF8 MINK1 MLX MLXIPL MMS19 MOB3C MOG MORN2 MOSPD2 MPO MRNIP MROH6 MS4A6A MSH5 MST1R MTARC1 MTCH2 MUC22 MUS81 MYBL2 MYCT1 MYO1C MYO1G NAA25 NAA38 NACAD NAT9 NCAN NDST2 NDUFS2 NELFE NFE2L1 NHLRC1 NIPAL4 NKAPL NLN NOC3L NOL8 NOTCH4 NPAT NPC1 NPNT NRIP1 NT5C2 NUP88 OAS3 OBP2A OBP2B ODF4 OMD OPN1MW2 OR10C1 OR10Z1 OR12D3 OR14J1 OR2B11 OR2B2 OR2H2 OR2J1 OR4X2 OR8U1 ORC3 OSGEP P2RY13 PACS1 PAPPA PCDHGB7 PEAK1 PEAK3 PFKP PGBD1 PHETA1 PIK3IP1 PLAUR PLCB3 PLOD1 PML PNPO POLD1 POLR1H POM121L2 POTEF POU2AF1 POU2F2 PPIC PPP1R18 PPT2 PRF1 PROKR1 PRPF39 PRR14 PRR23A PRSS16 PRUNE2 PSMB7 PSMB8 PSMB9 PSORS1C1 PSORS1C2 PTGR1 PTPN23 PXT1 PYGB RAD17 RAD51 RAP1GAP2 RC3H1 RCAN2 RCBTB1 RCHY1 REST RFPL1 RFX8 RHOF RLIG1 RMI1 RNF103 RNF39 RNF43 RPAP2 RPP21 RPS6KA1 RREB1 RRP12 RTEL1 RUFY3 S1PR2 S1PR4 SAAL1 SACK1E SAMD15 SART1 SCAND3 SCAP SCLY SEMA4A SENP2 SETD2 SFTA2 SH2B3 SKIC2 SLC13A2 SLC17A2 SLC22A4 SLC29A3 SLC2A4RG SLC35G2 SLC38A12 SLC39A13 SLC39A8 SLC44A4 SLC4A1AP SLC4A7 SLC5A6 SLC8A2 SLC9D1 SLIRP SLITRK6 SMG6 SNAPC4 SNX1 SOST SPAG7 SPAG8 SPATA31H1 SPATA32 SPHK1 SPIC SPRING1 SRRM5 SSH2 STARD3 STH STK40 STN1 SULT1E1 SWT1 SYNGR1 TACR3 TAP2 TCAP TCEAL2 TCF19 TEDDM1 TESK2 TIRAP TLN1 TMBIM1 TMBIM4 TMED8 TMEM116 TMEM131 TMEM222 TMEM54 TMEM82 TMEM87B TMPRSS12 TMUB1 TNFRSF10C TNFRSF13B TNS1 TNXB TPM2 TRAF3 TRAFD1 TRIM10 TRIM15 TRIM31 TRIM40 TSBP1 TSPOAP1 TTLL12 TUBD1 TUBG2 TXNL4B TYK2 TYW2 UBD UFD1 UPK1A UQCRC1 USP17L2 USP44 USP6 VARS1 VARS2 VSIG4 VSTM4 WDFY3 WDR18 WDR46 WDR97 WHR1 WNT9B YDJC ZBTB22 ZC3HAV1 ZGPAT ZIC5 ZKSCAN3 ZKSCAN4 ZMIZ2 ZNF12 ZNF132 ZNF184 ZNF292 ZNF311 ZNF322 ZNF365 ZNF398 ZNF428 ZNF440 ZNF441 ZNF526 ZNF594 ZNF76 ZNF789 ZNF79 ZNF799 ZNF853 ZPBP2 ZSCAN12 ZSCAN31

Column: 13059_2020_2089_MOESM3_ESM.xlsx-15_High_light_scatte-symbol
Genes (543): ABCB6 ABCC10 ABCG2 ABHD12 ACAD10 ACAD11 ACADS ACD ACVR1C ADAMTS4 ADGRB1 AHCTF1 AKAP10 AKAP6 AKIP1 AKR1C2 ALAD ALDH8A1 AMBP ANK1 ANKRD31 ANKRD36 ANLN ANXA9 APEH APOA5 APOE ARHGAP12 ARHGAP27 ARHGAP45 ARHGEF25 ARK2N ARPC1B AS3MT ASB16 ATF4 ATG4A ATR B3GNT8 B4GALNT1 BAP1 BEX3 BLTP2 BMP2K BSN BTG4 BTN1A1 BTN2A1 BTN3A1 BTN3A2 BTNL2 BYSL C14orf93 C3orf18 C3orf62 C6orf15 C6orf47 CA11 CA3 CABLES2 CACNA1F CALHM1 CAMKV CAPN1 CAPRIN2 CARMIL1 CCDC107 CCDC88B CCDC91 CCDC92 CCHCR1 CCND3 CCR5 CCRL2 CCSER1 CCT3 CDH3 CDHR4 CELSR3 CEP104 CERS2 CFB CHID1 CHRNA5 CIMAP1A CLEC18A CLMP CNNM2 CNR2 CNTN2 COA8 COBLL1 COL7A1 COPRS COPS5 CPA4 CPT1B CRIPTO CRK CS CSPG5 CTAG2 CTPS1 CTU2 CYP2C18 CYP3A43 CYP3A7 DAG1 DAGLB DALRD3 DCAF12 DCBLD2 DDX20 DEMA1 DHX16 DMAC2 DNAAF2 DNAJA3 DNAJA4 DNAJC30 DNAL1 DNASE1L2 DNM2 DPAGT1 DPEP1 DSTYK E2F2 ECD EGFL8 EGR1 EHD4 EIF2AK1 EIF6 ELMO2 ENDOD1 ENTPD6 EPOR EPRS1 ERCC6L EXOSC5 FA2H FABP9 FAM228A FAM24B FBXO24 FBXO7 FBXW12 FERMT3 FFAR2 FLVCR1 FOXO3 FREM3 FRMD4A FUCA1 GAA GAL3ST3 GATB GATC GCM2 GCNT4 GCSAML GDF5 GIMAP7 GINM1 GIPR GLB1L3 GMPR GNL3 GNRH1 GP6 GPANK1 GPER1 GPR146 GRB14 GRM2 GYPB GYPC H1-1 H1-5 H2BC13 H2BC15 HBM HCFC1 HDAC5 HEATR4 HERC1 HFE HIGD1B HLA-A HLA-DRB1 HLA-F HLA-G HMGA2 HOXB1 HOXB9 HROB HSD17B14 HSPB3 HYAL1 HYAL2 HYAL3 IER3 IFRD2 IHO1 IMMT INA IQCF1 IQCF2 IQGAP2 IRAG1 IRAK1 ISG15 ITGA4 ITGB1BP1 ITIH1 ITIH3 ITPA ITSN2 JAG2 JMJD1C KANK2 KANSL1 KCNJ15 KCNMB4 KIAA0753 KIF24 KIF4B KIF9 KIFC2 KLC2 KLF1 KLHDC7B KRT37 LAMA5 LAMB2 LARP4 LDHAL6B LGALS3 LIMK2 LIN54 LMF2 LMOD1 LPCAT3 LRCH1 LRCH4 LRRC37A LRRC37A2 LRRC41 LRRCC1 LST1 LTF LY6G5C LY6G6C LY6G6F MAGEH1 MAN2A2 MANBA MAP4 MAPKAPK3 MAPT MARCHF1 MARCHF3 MARCHF8 MAST2 MAST3 MAVS MCM7 MED16 MEGF9 MFSD2B MLXIPL MOG MOSPD2 MPP3 MPV17L2 MRPL35 MRPL4 MSTO1 MTMR3 MTNAP1 MUC21 MUC22 MUS81 MUTYH MYCT1 NACA NADK NCAPG NDOR1 NEK4 NFKB1 NICN1 NKAPL NLRP2 NLRP3 NOTCH4 NPC1 NSUN2 NT5C2 NT5C3B NTSR1 NUFIP1 OAF OPN1MW2 OR10K1 OR10R2 OR10Z1 OR11L1 OR12D3 OR13G1 OR14A16 OR14A2 OR14J1 OR2B2 OR2C3 OR2G2 OR2G3 OR2L13 OR2L3 OR2L5 OR2T29 OR2T35 OR2T5 OR51A2 OR51B4 OR5B2 OR6K3 OR6K6 OR6Y1 OR8U1 PCDH18 PCDHGC5 PELO PGBD1 PHETA1 PHEX PIGQ PISD PKLR PLCG1 PLEKHA4 PLXNB1 PLXNB2 PNP POC5 POM121L2 POU2AF1 PPIA PPP1R15A PPP1R18 PPP1R36 PPT2 PRKCSH PRMT2IP PROB1 PRRC2A PRRG2 PRSS16 PRSS53 PRX PSMB5 PSMC5 PSTK PTCD1 PTPRH PTPRJ PXN QRICH1 QSER1 R3HDM4 RAB13 RAB40A RAD52 RAP1GAP RASIP1 RASSF1 REPS1 REST RGS11 RHOBTB3 RIOK3 RNF123 RORA RPS6KA1 RPS6KB2 RSPH4A S100A11 S100Z S1PR2 S1PR3 S1PR4 SAPCD1 SARS2 SBDS SCAP SCARA5 SCARF1 SCO2 SEMA3F SEPTIN4 SETD2 SFTA2 SGO1 SH2B3 SH2D3C SH3GL1 SHISA4 SIGLEC1 SIK3 SIPA1 SKI SLC17A1 SLC17A2 SLC17A3 SLC18B1 SLC1A4 SLC22A16 SLC25A21 SLC26A11 SLC26A6 SLC2A2 SLC2A9 SLC35D4 SLC35G2 SLC39A6 SLC39A8 SLC44A2 SLC4A1 SLC5A6 SLC6A3 SLC71A1 SLC7A6OS SLC9D1 SLFN14 SMG6 SMIM1 SPATA31H1 SPECC1 SPHK1 SPINK8 SPIRE2 SPOCD1 SPPL2C SPTA1 SRGN SRSF9 ST3GAL5 STAB1 STH STK36 STRN3 STYX SUGP1 SWAP70 SWT1 SYNGR1 TACR2 TAF5 TAP2 TCF19 TDRD3 TEC TENT5C TESK2 TFRC THEM6 THTPA TLN1 TMBIM1 TMBIM4 TMC6 TMEM106C TMEM116 TMEM185B TMEM187 TMEM235 TMEM239 TMEM52 TMEM81 TMEM89 TMEM97 TMPRSS6 TNKS2 TNS1 TNXB TPM2 TRAFD1 TRAPPC2 TRDN TREML2 TRIM10 TRIM27 TRIM31 TRIM4 TRIM40 TRIM58 TRIM66 TRMU TSPAN32 TTLL4 TUBB3 UBAC1 UBAP2 UBE2O UBE2V2 UNC5C URI1 USP10 USP19 USP44 VARS2 VSIG10 VWA8 WASHC2C WBP1L WDCP WDR12 WDR81 WIPI1 XRCC3 YDJC ZBTB12 ZBTB33 ZC4H2 ZFAND4 ZFP36L2 ZFYVE21 ZKSCAN3 ZKSCAN4 ZMYM6 ZNF184 ZNF211 ZNF217 ZNF322 ZNF394 ZNF589 ZNF628 ZNF653 ZNF789 ZSCAN12 ZSCAN31 ZWINT ZXDA

Column: 13059_2020_2089_MOESM3_ESM.xlsx-16_Eosinophil_counts-symbol
Genes (434): A2ML1 AAGAB ABHD16A ACAD10 ACAD9 ACSF2 ADH4 ADRB2 AFF1 AGER AGRP AIF1 AKAP13 AKAP9 ALOX15 ANAPC13 ANGPTL8 ANKRD16 ANKRD34C ANKRD36C AP5B1 APOA5 APOBEC3C APOC3 APOE ARHGEF9 ARVCF ASB2 ASTL ATXN2 BACH2 BAG6 BARHL1 BCL2A1 BDNF BECN1 BIK BRD3 BTG3 BTN2A1 BTNL2 C17orf58 C1orf21 C2 C3orf18 C4A C6orf15 C6orf47 CAMTA2 CAPSL CARMIL2 CBLC CBY1 CCDC13 CCDC18 CCDC6 CCDC71 CCDC9 CCHCR1 CCL24 CCM2 CCNI2 CCNL2 CCR3 CD226 CD300LG CD52 CD68 CD80 CDK5RAP3 CEBPZ CEP57L1 CEP72 CES4A CFB CIITA CISH CLC CLDN7 CLIC1 CLPS CNOT12 CNR2 COA8 COG6 CPA3 CRACR2B CRLF3 CRTAM CSF2 CTNNB1 CTSS CUX2 CYB5B D2HGDH DALRD3 DARS1 DCPH1 DLGAP5 DNAJA3 DNAJC2 DNMT3L DOC2A DOK2 E2F2 ECM1 ECSIT EGFL8 EHBP1L1 EHMT2 EIF4B ELF1 ELP4 ERI2 ERVW-1 FAM114A1 FANCE FARP2 FASTKD4 FBXL17 FBXO34 FBXW2 FGF21 FKBPL FNIP1 FOXP1 FUCA1 FYCO1 GALNT17 GALNT4 GATA2 GCA GCM2 GGCX GGT5 GJB7 GNA13 GPANK1 GPR157 GPSM3 GSAP GSDMA GSDMB H1-7 H2BC13 HABP2 HCFC1 HLA-C HLA-DOB HLA-DPA1 HLA-DPB1 HLA-DQA2 HLA-DRB5 HORMAD1 HOXB1 HOXD3 HSD17B6 HSPA1L HTR3D HYAL2 ICMT ICOSLG ID3 IFITM2 IFNA7 IKZF3 IL2RB IL3 IL33 IL33R IL36R IL9 IMPG2 INAFM1 IP6K3 IQCF2 IRAK1 ITGA6 ITGAM ITIH4 ITPKB ITPR3 ITPRID2 KANSL1 KIAA0513 KIF27 KLC4 KLHL5 KLRC3 KLRC4 KNL1 KRT1 KRT24 LAMB2 LGALS14 LGALS3 LIME1 LIMK2 LRRC14 LRRC34 LRRC36 LRRC37A LRRC37A2 LRRD1 LSM3 LST1 LTA LTO1 LY6G5C LY6G6D LY6G6F MAF1 MAN1C1 MANBA MAPT MAST3 MCCD1 MCM4 MDC1 MEIOSIN MIIP MKNK1 MLXIPL MMEL1 MOG MOS MPDU1 MREG MRPL35 MRPS31 MRPS33 MST1R MUC21 MUC22 MUS81 NAA25 NDUFAF1 NDUFS2 NEK4 NKAPL NLRC5 NPAT NPBWR2 NQO1 NR0B2 NR4A2 NRARP NRBP2 NRIP1 NRN1L OARD1 OAT OPN1MW2 OR10C1 OR11A1 OR12D3 OR14J1 OR2B2 OR2H2 OR2W1 OR8J1 ORC3 ORC4 OTULINL PCSK7 PDE7A PDLIM4 PEAK1 PELP1 PF4V1 PGBD1 PHAX PHC1 PHETA1 PHETA2 PHF1 PIK3R2 PITHD1 PLAG1 PLEKHG4 PLEKHG5 POFUT1 POLR3D POM121L2 PPARG PPP1R18 PPT2 PRLH PRR11 PRR14 PRRC2A PRSS16 PSMB7 PSMB8 PSMB9 PSORS1C1 PSORS1C2 PTK2B PTPN12 QPRT R3HDM1 RAD51C RALGDS RAP1GAP2 RESF1 RHBDF2 RIMS4 RMI1 RMP64 RNF39 RTL6 S1PR4 SAAL1 SAMD13 SAMD15 SAPCD1 SART1 SBNO1 SCAND3 SDHAF1 SEMA3F SENP7 SERINC2 SERPINA1 SERPINB13 SESN1 SETD2 SFTA2 SH2B3 SHARPIN SHBG SIX5 SKIC2 SLC17A4 SLC22A4 SLC35B4 SLC39A13 SLC44A4 SLC6A7 SMAD3 SNAPC4 SNF8 SNX15 SOCS1 SP140 SPG21 SPIB SPMIP8 SPPL2C STH SUGP1 TAB3 TAF11 TAP1 TAP2 TBC1D25 TCF19 TCHP TCP11 TCTN1 TCTN3 TERT THEMIS2 TLE1 TLR6 TM6SF2 TMED5 TMED8 TMEM116 TMEM187 TMEM40 TNFAIP3 TNFRSF10B TNFRSF10C TNFRSF11B TNFRSF14 TNFRSF1B TNIP1 TNIP2 TNP2 TNXB TOMM6 TOPBP1 TP53I11 TRAFD1 TRERF1 TRIM10 TRIM15 TRIM31 TRIM40 TRMT10C TRMT13 TSBP1 TULP1 UBASH3A UBD UBFD1 UGT3A1 VARS1 VARS2 VASN VCAM1 VPS26B VPS37C VPS51 WDR36 WDR91 XRCC3 XRN1 YDJC ZBTB22 ZC3H15 ZC3HAV1 ZC3HC1 ZDHHC12 ZER1 ZFP36L2 ZKSCAN3 ZKSCAN4 ZNF184 ZNF311 ZNF322 ZNF365 ZNF384 ZNF568 ZNF585A ZNF585B ZNF641 ZNF668 ZNF783 ZP1 ZPBP2 ZSCAN12 ZSCAN31

Column: 13059_2020_2089_MOESM3_ESM.xlsx-17_Reticulocyte_count-symbol
Genes (333): ABCB6 ABL1 ACADS AHCTF1 AKAP10 AMBP ANK1 ANLN APEH APOA5 ARHGAP12 ARHGAP18 ARHGAP27 ARK2N ARPC1B AS3MT ASB16 ASGR1 ATG4A ATR B4GALNT1 B4GALNT3 BAP1 BMP2K BSN BST2 BTN1A1 BTN2A1 BTN3A2 BTNL2 C6orf15 C6orf47 CA11 CALHM1 CARMIL1 CCDC92 CCHCR1 CCND3 CCR5 CDA CDC34 CDH3 CEP104 CERS2 CHID1 CHORDC1 CHTF8 CIMAP1A CNNM2 CNR2 COA8 COBLL1 COPS5 CORO1B CPT1B CRK CRYBB1 CRYGD CSN2 CSPG5 CTU2 CYP3A7 DAGLB DALRD3 DCAF12 DDX20 DHCR24 DHX16 DNAJA4 DNAJC4 DNASE1L2 DPAGT1 EGFL8 EIF2AK1 EIF6 ELL EMC7 ENDOD1 EYA2 FA2H FABP9 FAM228A FAM24B FFAR2 FOXL2NB FOXO3 FPR1 GAA GATA3 GATC GCM1 GCM2 GCSAML GIPR GIT1 GLB1L3 GMPR GP6 GPANK1 GPER1 GPR146 GTF2H4 GYPB GYPC H1-1 H1-5 H2BC13 HDAC5 HDAC7 HERC1 HFE HLA-A HLA-DRB1 HLA-F HLA-G HMGA2 HOXC8 HROB HSPB7 HYAL1 HYAL2 HYAL3 IER3 IFRD2 INA INTS14 IRAK1 IREB2 IRS2 ISG15 ITGB1BP1 JAKMIP2 JOSD1 KANK2 KANSL1 KCNS2 KCTD13 KIF4B KLF1 KLHDC7B KRT32 KTI12 KXD1 LEFTY2 LGALS1 LIMK2 LIN54 LMF2 LPCAT3 LPL LRRC37A LRRC37A2 LST1 LYRM7 MAGEH1 MAP4 MAPT MARCHF1 MARCHF8 MAST2 MC2R MED14 MED16 MEGF9 MFSD2B MLXIPL MOG MPZL2 MTNR1A MUC21 MUC6 MUTYH NADK NADK2 NDOR1 NDUFB7 NFIC NFKB1 NKAPL NNAT NOTCH4 NSUN2 NT5C2 NUFIP1 OR10K1 OR10R2 OR10Z1 OR11L1 OR12D3 OR13G1 OR14A16 OR14A2 OR2B2 OR2C3 OR2G2 OR52E2 OR6K3 OR6K6 OR6Y1 OR8U1 OR9K2 ORMDL2 PACRGL PAQR3 PCLAF PELO PFN1 PHETA1 PHTF1 PIGC PIGQ PKD2L2 PKLR PLEKHA4 PLXNB2 PPP1R15A PPP1R18 PPP1R36 PPT2 PRMT2IP PRRC2A PRSS16 PSME4 PTPRH RACK1 RALY RASSF1 RGS22 RHEBL1 RHOBTB3 RIOK3 RNASEH2B RNF123 RSPH4A RSRP1 S100A11 S1PR3 SAPCD1 SCAMP5 SCAP SCARF1 SCG3 SCO2 SEMA3F SEPTIN5 SFTA2 SH2B3 SLAMF6 SLC17A2 SLC17A8 SLC22A16 SLC25A30 SLC26A11 SLC26A6 SLC27A3 SLC39A6 SLC44A2 SLC4A1 SLC71A1 SLC7A6OS SLC9D1 SLFN14 SMIM1 SMYD4 SOX18 SPECC1 SPHK1 SPINK8 SPIRE2 SPOPL SPPL2C SPRR2F SPTA1 SRSF9 ST3GAL5 STAB1 STH STK36 STYX SUGP1 SWAP70 TAF5 TAP2 TCEAL7 TCF19 TCP11L2 TESK2 TEX30 THEM6 TIMM17A TMEM106C TMEM116 TMEM187 TMEM198 TMEM52 TMEM97 TMPRSS6 TNFRSF13B TNKS2 TNXB TRAFD1 TRAPPC2 TRIM10 TRIM31 TRIM58 TSPAN32 U2AF1L4 UBE2O UBE2V2 UGT3A1 URI1 USP16 USP19 USP51 UTS2R VEGFB WBP1L WIPI1 XRCC3 YDJC ZBTB12 ZC4H2 ZFYVE21 ZFYVE9 ZKSCAN4 ZNF217 ZNF322 ZNF589 ZNF721 ZNF789 ZSCAN12 ZSCAN31 ZXDA

Column: 13059_2020_2089_MOESM3_ESM.xlsx-18_Lymphocyte_counts-symbol
Genes (310): ABHD17C ADCY3 AGER AIF1 ALDOA ALS2CL AMBRA1 AMIGO2 AMMECR1 ANAPC4 ANK1 ANTXR2 ANXA6 ARMCX1 ARVCF ATAT1 ATG16L1 ATG4C B3GAT3 BACH2 BAG6 BCL2L14 BHMT2 BMP15 BPIFB2 BRAF BTN2A1 BTNL2 C11orf87 C1orf52 C21orf58 C4A CAPS2 CAPSL CCDC32 CCDC88C CCDC92 CCHCR1 CCM2 CCR5 CD160 CD300LF CD300LG CD3E CDK5RAP1 CHLSN CLEC2D CNOT12 CNTRL COA5 CORO2B CPNE7 CRTC3 CSTL1 CTAG2 CTSS CX3CR1 DCLRE1B DCTN4 DNAI4 DNAJB1 DOK2 DRC3 DRGX DUOXA2 DXO ECM1 EFNB3 EHMT2 ELAVL2 ERBB4 ESRRA FABP7 FAM20B FANCE FASN FCGR3A FEM1A FKBPL FUT7 GLIS3 GOLM1 GPANK1 GPM6B GPSM3 GRINA GSDMB H2BC13 HAS2 HBG2 HCFC1 HES7 HIC2 HIPK4 HLA-B HLA-C HLA-DRB1 HLA-DRB5 HOMEZ HORMAD1 HORMAD2 HPX HSD17B1 HSPA1L ICAM1 ICAM3 ICAM5 ID1 IFI16 IL23R IL27RA INPP1 IPPK IRAK1 IRAK1BP1 ITGAM ITM2B KIF9 KLF2 KRTAP4-3 KRTAP4-4 KYNU L3MBTL3 LCNL1 LIG3 LIN28B LRRC2 LST1 LTA LTF LY6G5B LY6G5C LY6G6D LY6G6F LY9 LYZL4 MANBA MARCHF7 MARCO MCCD1 MDC1 MEGF9 MINK1 MLLT3 MNS1 MOB3C MOG MROH6 MTF1 MUC22 MYCT1 MYL9 MYO1G NAA25 NAA38 NACAD NDFIP2 NFE2L1 NFKB1 NGLY1 NHLRC1 NHSL1 NKAPD1 NKAPL NME1 NOBOX NOL8 NOL9 NOTCH4 NPR2 NSD1 NUP205 NUPR1 OCLN OMD OPN1MW2 OR10AD1 OR10Z1 OR12D3 OR14J1 OR2AE1 OR2B2 OR6K3 OR7D2 P2RY13 PACS1 PDCL3 PDE4A PDE9A PFKP PHETA1 PHOX2B PIBF1 PKD2L2 PLPPR3 POLR1H POM121L2 PPME1 PPP1R18 PRF1 PRKAR2B PRR14 PRR23A PRSS16 PSMC2 PSORS1C1 PSORS1C2 PYROXD1 RAP1GAP2 RCAN2 RCHY1 RETREG3 RHOF RMI1 RNF103 ROCK2 RPS6KA1 RUFY3 RXFP4 S1PR1 S1PR2 SATL1 SBNO2 SCAP SEPTIN6 SETD2 SFTA2 SH2B3 SKIC2 SLC22A4 SLC28A3 SLC29A3 SLC44A4 SLC4A7 SLC6A20 SLC8A2 SLC9D1 SLITRK6 SNAI2 SNRPA SNX1 SOD1 SOX9 SPHK1 SPIB SPRR4 STAT5A STT3A STX10 SULT1E1 TACR3 TAP2 TCF19 TGDS TGIF2 THADA THOC5 THOC7 THSD4 TIGD5 TLN1 TLR1 TLR10 TLR6 TMED2 TMEM116 TMEM187 TMEM240 TMEM26 TMUB1 TNFRSF13B TNRC6B TNXB TP53I3 TPBGL TPM2 TRAF3 TRIM15 TRIM31 TRIM40 TSBP1 TSPAN5 TYK2 UNKL UQCR10 USP6 VARS1 VARS2 VSNL1 VWA7 WDFY3 WHR1 YDJC ZC3HAV1 ZCWPW2 ZFP36L2 ZFYVE19 ZIC5 ZKSCAN3 ZKSCAN4 ZNF322 ZNF333 ZNF394 ZNF594 ZNF774 ZNF79 ZNF831 ZPBP2 ZSCAN12 ZSCAN31
